Source: Rummagene, which extracts columns of genes from supplementary tables. Genes are given as human symbols even where the study used another organism, and not in the table's order.

Genes (10): HIF1A, STAT1, APP, CASP3, TLR4, CTSB, MAPK1, NFKB1, CASP1, MMP2
Column: 41598_2025_Article_33416.nxml-Table_6-Gene_name

Paper: PMC12835102
